Paper: PMC8675179
Source: Rummagene, which extracts columns of genes from supplementary tables. Genes are given as human symbols even where the study used another organism, and not in the table's order.

Column: NIHMS1760142-supplement-Supplementary_Material.docx-9-Unnamed_0
Caption: 499 microbial taxa that demonstrated significant associations (Adj p < 0.05) with infant growth (**Supplemental Table 1A**)
Genes (59): AAK1, ACP3, ADAM22, ANKLE1, ATG2A, ATG2B, AZU1, BAAT, BTBD16, CROCC, CYP2A7, ELP2, EXD3, FLACC1, HERC2, HIGD1B, HTR3C, IFT43, IGFN1, IPO11, JPH3, KIAA1549L, KLRC4, LEPR, MAT1A, MC5R, MERTK, MROH6, MT1A, NPHS2, OGFOD3, OR2D2, OR51S1, PAXIP1, PCNX3, PKD1L1, PSMB7, PYCR3, RASGRF1, RPN1, SCYL3, SDK1, SERPIND1, SETX, SH2D3C, SLC25A29, SLC6A12, SNX29, SUPT20H, TAPBP, TBC1D13, TMEM209, TMEM254, TOR2A, TUBD1, TXK, XYLT1, ZBTB22, ZNF469
